Paper: PMC4752296
Gene lists read by software from the paper's tables and supplementary files (Rummagene). Names were converted to human gene symbols, whatever the organism studied; row order is not kept.

Column: pone.0148955.s003.doc-0-Gene
Caption: were designed so as not to overlap with microarray probes, and are provided in **S1 Table**  Primer sequences for qPCR analysis.(DOC)  Click here for additional data file
Genes (8): CD8A, CD8B, GZMA, GZMB, HPRT1, KLRD1, LAG3, PRF1
